Gene lists read by software from the paper's tables and supplementary files (Rummagene). Names were converted to human gene symbols, whatever the organism studied; row order is not kept.

Genes (6): HLA-C, HLA-DRB1, HLA-A, HLA-DQB1, HLA-DPB1, HLA-B
Column: fcvm-10-1182209.nxml--Unnamed_0
Caption: The HLA types of iPSC donors and each patient are shown in **Table 3**  HLA typing; allele (serotype)HLA-AHLA-BHLA-CHLA-DRB1HLA-DQB1HLA-DPB1

Paper: PMC10540447
